Gene lists read by software from the paper's tables and supplementary files (Rummagene). Names were converted to human gene symbols, whatever the organism studied; row order is not kept.

Genes (5): ACE, ADAM2, BSG, PRSS37, PRSS55
Column: prss51_55_supplementary_data_20200214_final_ioaa041.docx-2-Antigen
Caption: with a final 5–7 min extension at 72°C. The primers used are listed in **Supplementary Table S1**  Click here for additional data file

Paper: PMC7401375
